Gene lists read by software from the paper's tables and supplementary files (Rummagene). Names were converted to human gene symbols, whatever the organism studied; row order is not kept.

Genes (310): CTC1, SLC35H1, GPSM1, SEMA4C, GTF2H3, AKNA, VWA5B2, CTU1, UBALD1, SMC5, NRF1, DLG5, CFAP100, TPCN2, HOPX, MARK4, SGSH, KCNK9, ST3GAL4, SCN9A, PTPRJ, ZNF700, PLXNC1, GGN, MGRN1, PEAK1, FNDC10, SPDYE21, SPI1, MIS18BP1, SREBF1, ZNF76, SPOCK1, DNAH1, IGLON5, KHSRP, FKBP8, NUMBL, GPR68, CHST8, DRC11, CALY, SRRM2, GIGYF1, CHI3L1, ANGPTL2, KBTBD8, TUBGCP6, ATM, ABCG2, ZBTB24, FRS3, LRSAM1, MIB2, TRAF7, ABCA2, LMX1B, UBN2, ABCA9, IRF2BP1, LDB1, MEIOB, IBTK, ACVR2A, PCDHB14, TYMS, CES3, SLC9A9, NPIPA1, SEMA3F, MARCHF4, CDCA5, ACAD10, KCNT1, ANO8, TNRC6C, FXYD1, SHF, NNAT, PHF8, GJB1, STRN, RAB11B, MGST1, SLC13A3, ZNF528, SNX22, NECTIN1, TMEM234, NCKAP5L, SEMA4B, CYTH1, ITGB4, WSCD2, PRMT7, C19orf47, PLEKHH1, HDHD3, KCNN1, GPRIN2, CACNA1C, SMIM10L2A, SSBP4, PCNX3, CSAD, SLC25A29, LRP3, PMP22, RAD51B, NME4, RABL2A, SLC16A10, PITX3, FANCM, PRR36, ZCCHC12, SLC26A11, NOX1, HEPACAM, AMER2, ADCK1, NRBP2, RFC5, ACVRL1, ABCC10, HDAC7, ATN1, SEMA6B, U2AF2, DERL3, ID4, CD58, TRPM2, ZNF687, GRIN2D, INPP5J, PRRT4, ARHGEF39, TTC21A, CEP162, FCER1G, ZC3H3, TBC1D16, PAPPA, LRIG2, GALNT15, MAN2C1, ST18, SLC9A8, TBC1D12, UAP1L1, LENG8, SPDYE3, ATP7B, MAPRE3, NASP, VASN, C19orf81, CPAP, IL18, SFI1, LAMA5, COL21A1, B4GALNT4, OPRL1, ARHGAP39, PLLP, FAXDC2, NELFA, PKDCC, CALB2, CRYGS, LMTK1, NHSL3, PROCA1, PCSK1N, CBLB, SMPD3, TMEM150A, PITPNM1, KIFC3, SCN1A, TENM2, SNRNP70, CDK18, HPS5, C1QL1, CXADR, NPHP3, IZUMO4, ECRG4, CES4A, BEST1, DYRK1B, H2AX, RHBDL1, HMGN1, PPFIA4, EN2, CPSF7, SCNN1D, ADAM15, KCNQ2, ARHGAP45, PIK3CD, PRIMA1, CHAF1A, ANKS3, TMEM63C, ARID3A, STX1B, PLCD1, TMBIM1, APBA3, PHOSPHO1, CYBRD1, CCDC24, PIGQ, ATAD3B, MAOA, ACSM5, NECAB1, CORO6, FLNA, USP21, FCSK, NOXA1, KIRREL3, RSPO4, RYR1, TAF1C, FRMD8, AGO4, LGALS3, DNASE1, TRIM65, MROH8, SBF1, PLCE1, ADAM11, RAD9A, DPY19L3, FCHO1, LIN54, TMCO4, ACAA2, APOD, MAML1, CEP44, S100A1, TBC1D1, RGS11, S100A10, REXO1, ZBTB34, ELFN1, ANAPC4, H1-4, LPAR1, KRCC1, SIDT1, CITED4, SEMA6A, BEGAIN, SLC35D1, TM6SF1, HSPA2, CARNS1, POMC, POM121, ARHGEF25, ECHDC2, BBC3, POFUT1, RBFOX3, SDC3, SRCAP, HEPH, GLI4, CLDND2, USP40, CDH4, PHRF1, EVI5L, TMEM144, MAOB, RNASE1, TAC1, NRG2, ZKSCAN2, SMKR1, ITPR2, PTPN5, PLP1, SLC12A7, CSPG5, QRICH2, ZNF169, PDIA2, MICALL2, SLC25A23, GLCE, BRAT1, CRYBB2, NLGN3, PDCD7, CYGB, ZNF133, ZDHHC12, ING5
Column: Table_4.XLSX-padj_0_05_RPKMcontrol_1_FC_-1_5-ensemblID
Caption: genes were more highly expressed and 397 genes were expressed at a lower level (**Supplementary Table 4**)  Click here for additional data file

Genes (313): ECHDC2, DRC11, PITPNM1, TRPM2, SDC3, SHF, DERL3, ITPR2, ADAM15, IGLON5, ANGPTL2, SPDYE3, CDH4, PLEKHH1, NOXA1, CPSF7, ANO8, INPP5J, PHF8, SLC26A11, HEPACAM, STRN, FRS3, VWA5B2, SEMA6B, ARID3A, GGN, MAPRE3, NASP, ZNF687, RFC5, POLR2J3, GLI4, ZBTB34, MGST1, MEIOB, HMGN1, AKNA, SCN1A, ACVRL1, TPCN2, FANCM, TRAF7, MROH8, ITGB4, SNX22, PAPPA, CYTH1, UBN2, TAF1C, SNRNP70, CTC1, IZUMO4, PLCE1, CRYBB2, VASN, MAOB, ZDHHC12, KCNK9, CACNA1C, PCNX3, KIFC3, SMPD3, MGRN1, NUMBL, NNAT, GRIN2D, ATAD3B, GLCE, LGALS3, CBLB, PTPRJ, ZNF133, ANKS3, ABCA2, FCHO1, SEMA3F, OPRL1, APBA3, SIDT1, DYRK1B, TMEM144, SBF1, TMEM150A, SEMA4B, SEMA6A, PLLP, NPIPA1, ZNF700, SPOCK1, CSAD, ELFN1, B4GALNT4, ATM, POFUT1, PHOSPHO1, PMP22, ABCG2, ACAD10, GIGYF1, APOD, IRF2BP1, CXADR, TTC21A, PDIA2, HEPH, LRSAM1, ANAPC4, NHSL3, ACAA2, RBFOX3, POM121, RAB11B, PROCA1, HSPA2, NCKAP5L, KBTBD8, PRIMA1, LIN54, FCER1G, CDCA5, DPY19L3, COL21A1, FXYD1, PLP1, BEST1, CYFIP1, CARNS1, DLG5, UAP1L1, HPS5, SLC13A3, TUBGCP6, ZNF528, EVI5L, RYR1, SFI1, RABL2A, NRBP2, SMKR1, NRF1, GPSM1, CITED4, C1QL1, TYMS, ZCCHC12, SLC9A8, TNRC6C, CALY, LRIG2, REXO1, TENM2, ADAM11, CHAF1A, MAOA, CHI3L1, FCSK, PIK3CD, FNDC10, RHBDL1, GPRIN2, TBC1D16, RAD51B, CYGB, CPAP, HDHD3, ACVR2A, S100A1, EN2, SRCAP, ABCC10, BRAT1, MIB2, SGSH, LRP3, POMC, MIS18BP1, MICALL2, PRMT7, IBTK, CES4A, NECAB1, CHST8, ARHGAP11B, SREBF1, TMBIM1, ST18, CSPG5, ECRG4, FRMD8, CORO6, ACSM5, U2AF2, FLNA, HOPX, NRG2, CFAP100, LPAR1, TRIM65, NME4, SRRM2, UBALD1, SLC25A23, KCNN1, KRCC1, PRRT4, WSCD2, ID4, IL18, ZC3H3, GALNT15, TBC1D1, ARHGEF25, ZNF76, CLDND2, KCNT1, PNMA6A, BBC3, PCSK1N, NPHP3, CES3, STX1B, ZKSCAN2, USP40, CEP162, SLC9A9, KIRREL3, KCNQ2, GTF2H3, PPFIA4, TM6SF1, RGS11, RAD9A, SLC25A29, S100A10, H1-4, LMX1B, PKDCC, ARHGEF39, SLC35D1, DNAH1, TMEM63C, H2AX, LMTK1, NLGN3, SSBP4, CD58, LDB1, LENG8, SLC12A7, FAXDC2, ATP7B, FKBP8, SMC5, PLXNC1, ARHGAP45, NECTIN1, PEAK1, USP21, PLCD1, KHSRP, MARK4, PCDHB14, SCN9A, CCDC24, GJB1, ZNF488, NOX1, RNASE1, TYW1B, CTU1, ATN1, PTPN5, CALB2, GPR68, QRICH2, PITX3, C19orf47, TBC1D12, AMER2, CEP44, LAMA5, ARHGAP39, CRYGS, MAML1, ABCA9, SCNN1D, AGO4, MAN2C1, NELFA, CDK18, CYBRD1, HDAC7, ZNF169, TAC1, RSPO4, PDCD7, PHRF1, ST3GAL4, TMEM234, C19orf81, ADCK1, TMCO4, SLC16A10, SLC35H1, SEMA4C, CCDC163, DNASE1, BEGAIN, PIGQ, SPI1, ZBTB24, ING5
Column: Table_4.XLSX-padj_0_05_RPKMcontrol_1_FC_-1_5-refseq_Name
Caption: genes were more highly expressed and 397 genes were expressed at a lower level (**Supplementary Table 4**)  Click here for additional data file

Genes (1132): POLR2A, DOCK3, CALY, LDB1, HDAC7, TFG, AJAP1, KLF13, TBC1D1, PWWP3A, CYCS, MRPL46, EVI5L, BCAP31, STRN3, ATP5MJ, COA3, MLLT11, POM121, UQCRFS1, RNF208, ZC3H3, COX6C, PSMD8, MAOA, UQCRB, ATG101, NOX1, LONP2, TMBIM1, PTPN5, DNM3, RTF1, PRDX6, OPTN, NFASC, NEFH, COL6A1, CYGB, CTDNEP1, FBXL16, WNK1, LPCAT4, PRMT7, ARAF, PCNX4, EIF6, MAD2L1BP, ATP5MC3, RSPO4, MIB2, PICK1, ISCU, CCDC24, CLSTN3, RGS7BP, MAML1, ADCK1, SLC6A3, MBP, RIOK1, ARF6, OGDH, MIMS2, SSR4, GJB1, CEP70, MINAR1, MORF4L2, IDH3B, DCTN2, COX6A1, CACNA1B, PACSIN2, CHCHD6, OTUD3, PPP1R3C, BRD8, NECAP1, NPHP3, ING5, CEP170B, POGZ, TRIM44, LIN54, DRD2, MRTFA, ELP1, DNAJA1, ALDH2, TPCN2, VDAC3, SLC25A4, COPS4, CHGB, NPNT, PSMB4, ATP5MC2, SH3GL2, MRPL40, PLEKHH1, SEMA4C, PITRM1, APBA1, LYRM9, GLI4, EMC3, SLC25A22, IRF2BP1, CDCA5, TSPAN13, CORO6, ARHGEF39, TRAPPC9, MRPS11, ATP5F1C, MRPS6, ACVRL1, IL32, TMEM70, ELOC, GPN1, RNF14, VWA5B2, C19orf47, NARS1, FAM171A1, ITGB4, ARHGEF25, ATP6V0B, G6PD, ZER1, IPO5, OAZ1, MIEN1, TTC39C, C14orf119, HS6ST1, CDV3, H1-4, LGALS3, EGFL7, MRPL37, COXFA4, MAN2C1, RAN, GPSM1, EEF1A2, STMN3, ARL8B, APOD, PKM, RAB40C, TRUB2, SMC5, DPY19L3, ENO2, SHF, RBBP5, TNS2, WARS1, ATP6V1E1, AK6, SLC26A11, SPINDOC, NAPB, CSPG5, SPDYE3, STX1A, APLP1, IQSEC3, MAST2, ECHDC2, FDFT1, OSTF1, MAOB, LPAR1, TAF7, ATP6V0D1, DENND11, TTC21A, BEST1, NCK2, APOL2, DCLK1, USP21, CBR1, SAP18, DAD1, TMEM41A, BRAT1, KDM5C, PPP2R2B, ALDOA, CHMP7, SET, KLC4, NDUFA6, ASAH1, RAPGEF5, GALNT15, ATP5MK, SH2B1, PITX3, NDUFB9, WDR82, TPBG, MAST1, PHB1, IGLON5, FBXO9, RAD9A, ELOVL4, RANBP3, SECISBP2L, ATP1A1, ZDHHC12, RYR1, ID4, SCN9A, DRC11, KNSTRN, TRMT61B, UBE3C, MRPL21, BCAT1, SLC25A5, UBR4, RNPC3, CNP, SPOCK1, DDX51, ATP6V1F, GRSF1, PPA1, ZCCHC12, C1QBP, ZRANB2, NOXA1, ARID3A, CHI3L1, MAP2K7, PSMA7, ANO8, UQCRC1, COX5B, IFTAP, SLITRK3, PARM1, DCPS, FYN, CFL2, SIDT1, ELFN1, TAFA5, LRPPRC, ENTREP2, TCEAL9, GDI1, LRFN1, ZNF528, XPO7, RETREG1, TM2D2, UBN2, BLOC1S2, SORT1, HPS5, GDAP1, PDHA1, LMO4, PPIL1, NEFM, CEP44, SMIM10L2B, PDCL3, CANT1, GRIN3A, STXBP6, NLRP1, KNDC1, PCNX3, NCBP2, CACNA1C, NKIRAS1, COX14, SRRM2, WDR59, HINT1, CHD5, KLRG1, WSCD2, ATP5PB, KRCC1, RHBDL1, KIF1A, SFI1, PRDX3, DNAJB9, RAD23A, ACOT13, SLC35D1, MAPRE3, MRPL55, FARSA, SMCHD1, HDAC6, GPD1L, ATAD1, RTN3, GAPDH, POFUT1, TMEM63C, TMEM63B, VSNL1, BCAR1, POR, KCTD13, ZNF133, PTGES3, GLCE, GRIN2D, FXYD1, TUBA1A, GPRC5A, SULT4A1, DGKQ, CYTH1, DNAL1, DCAKD, MAN1B1, ACAT2, SLC12A2, GLG1, HMGN4, LDHA, HEPH, RPA3, RNASE1, PIGQ, ACTN1, SEMA6A, TMEM201, PPCS, PNMA3, NDUFA10, CCNI, SPATA6L, PTRH2, EPHA10, BIRC6, MRPS25, LGALS1, ATP1B1, CES3, HEPACAM, CCDC25, ATP7B, EN2, TRAPPC2L, SLC43A2, FH, ECE2, MAP1LC3B, HSPA8, TUBB4B, WASF3, PCMT1, CCT7, TCERG1, WHRN, MIS18BP1, STRN, RAB1A, REXO1, FAM131B, TMEM175, FLYWCH1, U2AF2, DDIT4, S100A10, CEP162, JUND, LRSAM1, C19orf81, ATP5MG, ITGB1BP1, PRDX2, SLC25A42, PSMG1, ST3GAL3, PKDCC, LAS1L, MICALL2, LRP3, POMC, PGP, EMC4, UBXN8, SCN3B, TCEAL8, ARMCX2, CD47, TYMS, POLR2K, NDUFC1, RGS16, RAB12, NEDD8, LCMT1, PITHD1, NEURL1, SLC16A10, NDUFAB1, ZKSCAN2, CPAP, KLHL13, UXT, CTSA, CYC1, MECP2, CHRNA4, SMS, CFAP36, TIPRL, TMEM8B, CHIC1, XPO6, ATXN7L3, ZNF169, ZNF76, ADAM15, DNAH1, VDAC2, NUMBL, MROH8, COX7B, HEBP2, RABEP1, NHSL3, NDUFAF2, CLASP1, LIMD2, GRIN2B, SCRN1, BEX1, PPP2CA, TMEM129, CCT4, GARS1, SMIM12, ATP6V1C1, TM6SF1, NDUFA12, PSMB5, ATP6V1G1, AMER2, NDUFA8, FBXL4, UPF1, DLG5, NDUFA2, ST18, NDUFA5, CAP1, AGO4, SELENOK, RPS6KL1, WIPF3, KGD4, NSMCE1, EIF3E, DYRK1B, PLCD1, NCKAP5L, LDHB, GATD3, SNX22, TUBGCP6, IGBP1, FLNA, ACP1, EVL, RASGEF1B, KHSRP, ATOX1, ANGPTL2, SLC35D3, NHP2, NDUFV3, BBC3, HOPX, LSM14B, SGSH, AMPD3, CLTC, PITPNA, SEC11C, PABPC1L2A, CFAP100, SMG6, AKAP12, ZBTB24, HSP90AB1, IARS1, TRIB1, GPNMB, CISD1, NDUFB11, ARHGAP45, DIRAS2, PPP2R2C, ERP29, FABP3, DPCD, CTU1, RTCA, FKBP8, SLC35H1, TUFM, RABL2A, HDHD3, BAZ2A, APPBP2, FHL1, PAPPA, PYGB, KCNS3, COX7C, SYT17, AKNA, CADPS, MARCHF4, SEMA4B, KMT2D, UQCRC2, ANKRD6, TMEM126A, COX4I1, S100A1, DYNLT3, CREG2, MRPL9, WDR74, ARHGEF9, SH3BP5L, NRBP2, FST, PHF8, SSBP4, ATN1, SRCAP, POLR3H, LSM1, PTPRJ, LACTB, FCHO1, DERL3, ABCG2, ACVR1B, BEX3, MTPN, CACYBP, CCT5, YWHAZ, CRYBB2, SHC2, FRMD8, CYB5R1, WDR48, CXADR, PEF1, SREBF1, LARP1, SMIM10L2A, POMP, AIFM1, IL18, LMX1B, CHP1, PRR14L, ACAD10, PLPPR2, KMT2A, KIFC3, KCNQ2, ATG3, SLC10A4, CCNJL, LAMTOR5, PROCA1, GHITM, RAB33A, EPB41L1, SNRPD2, MIB1, UBE2J2, SH3RF1, SLC25A23, ZDHHC18, ATAD3B, LGI2, GAS6, PEX11B, MRPS7, KCNC4, RUVBL2, CLDND1, PIANP, EIF5A, ZZEF1, KCNN1, NDUFS7, MRPL48, CEP350, PRIMA1, VDAC1, TAC1, SPI1, COX5A, ACVR2A, SBF1, ARHGAP39, KBTBD8, SPAG7, YPEL5, RBM42, TADA3, PRR36, PRKCSH, EFNA5, COL21A1, TENM2, CITED4, CLDN11, FCER1G, UQCR10, SGTB, LINC02798, SNU13, SPPL3, ATL1, MDH1, LGI3, NRG2, MARK4, STMN1, EIF4ENIF1, DDX1, MEIOB, COX7A2, ZNF626, CACNA2D2, COA7, MRFAP1, GDI2, CES4A, MTLN, SEMA3F, RAB11B, NT5C3B, MEA1, SEC61G, ADCY1, TBC1D12, SRGAP3, MRPS33, NDRG3, TCF20, EIF5, BTBD2, BLVRB, GPR68, GIGYF1, APBA3, PDCD7, NDUFB2, STX12, HP1BP3, QRICH2, QDPR, MGRN1, MRPL20, TMX2, DHPS, MXD4, NNAT, C12orf60, ACOT8, TRAF7, LSM10, PPFIA4, CPSF7, FAM131A, PLP1, DTX3, SCNN1D, URM1, ABCA9, NUDT4, RABAC1, SRP14, ZNF622, TMCO4, TENM1, TRPM2, PRMT2, RBFOX3, TSC1, NCBP2AS2, DNASE1, PIK3CD, ECRG4, COX6B1, RNF220, MTHFD2, DNAJA4, PFDN5, IQSEC2, SEPTIN7, SAFB2, TNRC6C, KCNK9, PSMC5, RPS5, SAMD12, COPS5, NRF1, RIMS3, BICDL1, MRPL34, AKR1B1, NPIPA1, CELSR2, NDUFS3, ELP6, MID2, BEGAIN, PCSK1, SNRNP70, LMTK3, PRDM2, FAXDC2, USP40, CHAF1A, APP, FCSK, HARS1, LRIG2, MRPL14, TXN, SV2C, UCHL1, C1QL1, LAMA5, HLA-DRB1, ATP13A3, NAB1, ARL6IP5, PLCE1, MAP2K4, STX1B, SH3BGRL3, SCG2, TMEM205, ZFHX3, DCTN3, ACAA2, UBE2O, DOCK9, NLGN2, ZNF687, RNF181, PIERCE1, CYBRD1, XPC, ATP5PF, TRIM65, WTAP, ATP5F1B, MRPL47, DCTD, ZFPM1, MYL6, ATP5PD, CD58, GRPEL1, CXXC4, HERPUD1, NSDHL, BLVRA, ABR, DICER1, UBB, NBN, NMT2, FAM234B, ELOVL6, NTSR1, GTF2H3, CYP46A1, RAB1B, KCNT1, PSMB7, PSMD4, CDC73, HECTD4, LENG8, RTN4, EIF3K, CLPTM1L, WSB2, LPGAT1, FANCL, EIF2B2, TOMM7, PFN1, TXNL1, OSBPL5, PRDX5, RGS11, ADGRB1, SLC13A3, EXOSC6, PLXNA4, TPI1, GPRIN2, PEAK1, AP1B1, IQCE, CRYGS, PCDHB14, TAF1C, CTNNB1, NDUFB6, ACOT7, PARK7, FRS3, ZNF32, TMED2, MOCS2, MGST1, SPOCK2, GGN, NECAB1, CSNK1E, PDHB, INPP5J, CAMTA1, BEND4, NDUFS6, RNF150, UQCRHL, MRPL27, CDK18, CHST8, FAT3, PRPF19, PHRF1, PFN2, VASN, CLDND2, NEIL2, PPIA, B4GALNT4, ITPR2, DSTN, YIPF4, UFC1, PRRT4, ANKS3, ATP5IF1, MGMT, TMEM150A, INTS1, BZW1, SRA1, NPDC1, CD63, KTN1, PRXL2B, SCN3A, SURF6, NDUFAF5, GRB2, GIPC2, MDH2, TASOR, NDUFB3, REEP1, PLEKHM2, ZDHHC8, PODXL2, CHMP2A, SDC3, FGF12, PHYHIP, COX8A, MAGED2, DGCR2, PANX1, SRPRB, NTMT1, PSMB6, SYNGR3, ENO1, SMC3, NECTIN1, DDRGK1, UQCRQ, MOAP1, NDUFS2, NOPCHAP1, GOLGA2, IZUMO4, SIRPA, PFKM, NASP, CSAD, NELFA, CARNS1, NME4, TECPR2, SC5D, NOP10, PGAM1, PMP22, NLGN3, RNF146, REEP5, TMEM144, PTGDS, PTPRS, HMOX2, TMEM127, TAFA3, ACTR2, RIPOR1, USP22, RAD51B, ATP5MC1, ACSM5, CALB2, MYL12B, COPS7A, SMAD1, YARS1, RNF2, MRPS9, PCSK7, ANAPC4, UBL7, TCEAL4, EEF1B2, KIRREL3, SLC12A7, IRF1, ABCC10, TXNRD1, MAP3K20, FNDC10, ATP5F1E, CCDC88A, GNG3, ADAM11, ZBTB34, IBTK, NOVA1, SCG5, TOMM40, LMTK1, VGF, CELF1, SLC6A17, PLPBP, ATCAY, SLC9A8, NDUFB10, YWHAH, CTC1, PDIA2, DNAJC24, SPDYE21, SSBP1, NDUFB4, ELFN2, ADM, SLC9A9, WSB1, NDUFB7, SLC25A29, ARID1A, KARS1, C19orf53, TTYH3, SIN3B, NDUFAF4, ELOB, SMKR1, ATF4, ZNF700, RFC5, TOM1L2, EMC7, AP3D1, LYSMD1, TMEM59, CTNNA1, TMEM230, TUBA4A, CPNE7, GSTO1, DBN1, NR3C1, TMEM234, BAG3, CIT, MTA1, MAPK10, CBLB, DPYSL2, USP46, SEMA6B, PPP6R2, EYA4, HMGN1, POP7, NAXE, GBE1, CYSTM1, DPP7, TRIM11, NDUFS8, DBP, PPP1R26, SCN1A, VAPB, ALDOC, KEAP1, ILRUN, RAB7A, SLC38A2, ZNF385A, ANKS1B, PHOSPHO1, PDGFA, DVL1, CELF3, PDIA4, TUBA1B, NDUFS5, MTCH2, SLC25A3, INTS10, HSPA5, EIF4E, JKAMP, TAOK2, THUMPD3, HPCAL4, PLA1A, ATP6V1A, NPTXR, H2AX, FANCM, ST3GAL4, RPL15, HSPA2, EIF3I, GEMIN6, BLOC1S1, TIMM17A, AHCY, CBX7, TMEM147, ARL8A, OGFR, KLHL24, CNTNAP1, UAP1L1, HSPA4, MACROH2A1, ATP6V1D, CHAC1, ABCA2, MAT2A, CHPT1, TUB, ANK3, PCSK1N, PYURF, OPRL1, CUL9, NOP16, FASN, ATM, PLXNC1, FUNDC2, PLLP, TMEM208, ZYX, ALDH1A1, ARHGEF17, SFSWAP, TBC1D16, PITPNM1, ASIC1, CALR, PKD1, CADM3, ATP1B3, JPT1, SYN1, ACTG1, ZDHHC4, DPAGT1, UBALD1, EBF3, CDH4, SOD1, NAP1L5, PGK1, PRMT5, SHISA5, SMPD3, GABRB2, C1GALT1C1, GLRX2, TM2D3, AK5, RAP1GDS1, PTRHD1
Column: Table_4.XLSX-padj_0_05_RPKMcontrol_1-ensemblID
Caption: genes were more highly expressed and 397 genes were expressed at a lower level (**Supplementary Table 4**)  Click here for additional data file

Genes (1143): SLC25A5, G6PD, PLP1, STX12, PKDCC, GAS6, BCAP31, TMEM70, FH, HP1BP3, TMEM129, DNAJA4, PGP, ELOB, RAD23A, TRIM11, TFG, STXBP6, NDUFS7, HSP90AB1, TPCN2, PTGES3, SELENOK, INTS1, CADPS, UQCRC1, MOAP1, NDUFB11, KLHL13, GPRIN2, SPI1, VDAC1, RBBP5, CD63, SCN9A, SLC16A10, OSBPL5, IL32, VAPB, CTC1, COX5B, ATP5MK, ACTN1, ATAD3B, ZRANB2, CTU1, CPNE7, HDAC6, AKR1B1, SAFB2, POFUT1, ALDH1A1, KNDC1, CARNS1, ZBTB34, SMC5, OSTF1, MYL6, PSMB5, PLEKHM2, SPINDOC, ITGB4, LAMA5, FBXL16, NLRP1, TUBA1A, RAD51B, NOP16, MGRN1, C1QL1, RAN, JKAMP, SLC25A4, CCT4, NPTXR, DGKQ, PITPNA, DPP7, HDAC7, VWA5B2, TMEM63B, NDUFB9, USP22, NPNT, MRPL27, SLC6A3, PDHA1, MICALL2, AHCY, SRP14, TBC1D12, PDGFA, CSNK1E, TXNRD1, PPIL1, PPP2R2B, S100A1, UCHL1, SPATA6L, MRPL47, DCPS, GTF2H3, TRPM2, MGST1, PPCS, ARHGEF17, MRPL55, NASP, RNF146, MIEN1, NECTIN1, TIMM23, CNTNAP1, IQSEC2, CYSTM1, DICER1, MID2, PCDHB14, GLG1, TUBA1B, ATP6V0D1, MEA1, COX7A2, SEC11C, NAB1, COPS5, SLC35H1, GIGYF1, LPAR1, MRPL21, NPDC1, BEGAIN, ERP29, MAP2K7, PLPBP, IQCE, BTBD2, IARS1, BCAR1, IFTAP, LMTK3, PPP1R26, SEMA3F, MRPS6, PDCD7, C1GALT1C1, CBLB, ZNF622, KBTBD8, TASOR, UBE3C, SREBF1, ENTREP2, APP, PFN1, ANKS3, NDUFB7, MAPRE3, TMEM144, ALDH2, CBX7, ITPR2, GABRB2, SSR4, H2AX, CHIC1, CIT, TMEM127, CTDNEP1, TCEAL9, SRGAP3, ABCG2, SLC35D1, GHITM, HMGN4, CCNI, ATP13A3, NLGN2, PRIMA1, BEST1, PRMT2, RAB7A, FAXDC2, CHPT1, MOCS2, MRPL46, RNF181, DHRS11, CORO6, NELFA, ARHGAP45, MBP, MLLT11, TYMS, SLC6A17, HS6ST1, BAG3, ARHGEF39, INTS10, GJB1, DNAJB9, NRG2, TSC1, SLC26A11, PDIA4, MROH8, PRMT7, NEDD8, CACNA2D2, NOPCHAP1, MRPL20, KDM5C, CREG2, DYRK1B, CCNJL, SH3BGRL3, AMER2, DAD1, PYURF, SPOCK1, ACP1, PTRH2, LACTB, ATP5PF, PPP2R2C, SIDT1, RPA3, TMED2, CAP1, NECAB1, NDUFA5, DCTN2, LIMD2, RYR1, ADAM11, NAPB, GEMIN6, REEP5, CELF1, C19orf53, NSDHL, SRPRB, PCSK1, MAP1LC3B, TAFA3, PPP2CA, SURF6, HDHD3, RABEP1, RHBDL1, UBL7, ACAA2, COPS4, DENND11, NECAP1, NDRG3, FRMD8, STMN1, FST, PLCD1, PODXL2, MAP2K4, ACVR2A, GPN1, COX14, GRIN2B, NDUFAF5, ARHGAP39, SHISA5, COL21A1, MRPL48, PPA1, PAPPA, POGZ, ELOC, RUVBL2, COPS7A, ST3GAL4, NAXE, UBXN8, PTPRJ, ATG101, PTRHD1, PFKM, RTN4, ARL6IP5, MAPK10, CITED4, FYN, SNU13, DPCD, CYCS, RAB1B, ATN1, CHD5, PLXNA4, GATD3, URM1, ILRUN, CDV3, CHMP2A, SH3GL2, MAST1, KCNC4, MXD4, PCMT1, SH3BP5L, ATP1A1, SMAD1, RPL15, BEX3, LYSMD1, PTPRS, KCTD13, PARK7, ACOT7, GPNMB, RAB11B, TUBGCP6, HARS1, EIF3I, UFC1, IZUMO4, EEF1A2, CYP46A1, APLP1, TXNL1, ECE2, TMEM234, NRBP2, ITGB1BP1, CEP350, LCMT1, ACAT2, KCNK9, RANBP3, EFNA5, RBM8A, PACSIN2, CXXC4, POR, ATP6V1C1, IGLON5, MAP3K20, TRMT61B, KMT2D, STX1A, CTSA, PFDN5, SHF, EIF5A, SEMA6B, DNASE1, RIMS3, ATM, GNG3, PCSK1N, NEFM, COX6C, MRPS9, NDUFB10, ACAD10, ZNF687, CCDC24, ARID1A, KCNT1, SC5D, ARMCX2, SLC25A3, RPS5, GRSF1, EBF3, CCDC163, SEMA4C, KGD4, ZNF528, SCN3B, PSMB7, HSPA4, ATXN7L3, CES3, PLA1A, KLHL24, ADCY1, AKNA, TUB, DLG5, CDC73, PSMB6, MRPS11, FAT3, ATP5IF1, LGALS3, MRPS7, PSMD8, RNF208, EMC7, RGS16, PITRM1, SNX22, WDR48, BEX1, MAOA, KTN1, MACROH2A1, SCG5, SLC12A2, IDH3B, DOCK9, TOM1L2, LRFN1, LIN54, NDUFAF2, DCLK1, TMEM126A, MEIOB, TBC1D16, HPS5, SLC9A8, SRRM2, EIF3K, ELP1, NDUFC1, SMCHD1, DPYSL2, ADAM15, TCF20, ATP6V1A, ISCU, PRR14L, STRN, DDRGK1, NDUFS6, GSTO1, PITX3, ABCC10, NEFL, KLRG1, MTA1, ZYX, WDR74, NARS1, ATP5PD, PYGB, ATP5F1E, ATP6V1E1, IRF2BP1, TCERG1, SPOCK2, CAMTA1, EYA4, LRPPRC, PRXL2B, ID4, PLEKHH1, USP46, HSPA2, AMPD3, ANGPTL2, TMEM205, DNAH1, RTN3, NT5C3B, SFI1, PRPF19, ARHGEF9, WARS1, TXN, FABP3, PSMC5, NOVA1, UBB, PARM1, YWHAZ, ATP5F1C, SNRPD2, ZNF133, TRAF7, TECPR2, KCNS3, BLVRB, UAP1L1, NDUFB3, ACVRL1, FXYD1, NNAT, CEP170B, KHSRP, IGBP1, SEMA6A, ZC3H3, CFL2, RPS6KL1, STRN3, ATCAY, ZER1, CRYGS, RIPOR1, KLC4, PPP6R2, PLLP, QRICH2, FCHO1, TRIB1, ARHGAP23, WDR59, NTMT1, GGN, IQSEC3, CDK18, NDUFB6, PEAK1, LSM1, MAT2A, LGI3, PIANP, GLRX2, TMEM208, CBR1, NUMBL, TADA3, PRKCSH, UBE2O, SRA1, NEIL2, RNF2, ZNF169, C1QBP, MDH1, MAN2C1, SIN3B, MRPL37, CACNA1B, CELF3, PRDX6, HLA-DRB1, C19orf81, ABCA2, ELFN1, SV2C, CLSTN3, MRPL9, APOL2, MECP2, WDR82, BLVRA, FGF12, LRSAM1, OGFR, MAP1LC3B2, FCER1G, CLDN11, ATP5PB, TCEAL4, HMOX2, FBXL4, CLDND1, MTCH2, NEURL1, CYC1, MRPS25, ARF6, DERL3, MRTFA, RTF1, TMX2, POLR2K, NDUFAF4, WNK1, GRPEL1, LDHB, ADCK1, SLC25A23, ALDOA, HERPUD1, SMC3, PICK1, ING5, GDI1, TMEM41A, PRRC2B, SEC22B, BIRC6, REEP1, TMCO4, MTHFD2, BBC3, SRCAP, SCNN1D, PDCL3, NDUFV3, AP1B1, RAB12, TSPAN13, GRB2, TRIM44, SCN3A, ATF4, NDUFS8, GALNT15, PRDX5, SEC61G, GDI2, UQCRQ, MRPL45, IL18, UQCRB, ADM, NDUFA12, HEBP2, SLC25A22, TAOK2, TIMM17A, KEAP1, NME4, ADGRB1, XPC, CPAP, HEPACAM, SMS, EPB41L1, PRDM2, ATP7B, COX5A, NAP1L5, TUBB4B, SAMD12, FNDC10, ASIC1, TUFM, ST3GAL3, BLOC1S2, PGK1, RNF220, LRP3, XPO7, CEP70, DPAGT1, CEP162, PCNX3, RAB40C, ATP5MC3, TRAPPC2L, MRPL40, ANKS1B, NDUFB2, CDH4, UBR4, GLI4, ABR, POM121, ZDHHC8, APPBP2, ACOT13, QDPR, POLR2J3, RAB1A, ARHGEF25, KIRREL3, TNS2, YARS1, KNSTRN, TNRC6C, COX8A, PPP1R3C, HPCAL4, KCNQ2, EVI5L, ZDHHC4, SOD1, OGDH, NRF1, IBTK, RFC5, CACNA1C, POLR2A, PIK3CD, WSB2, ANK3, ELP6, PHYHIP, UBALD1, ATP5MC2, LMO4, POP7, EVL, SET, POM121C, HOPX, AP3D1, HEPH, ATP6V1G1, MARK4, PHB1, AGO4, SNRNP70, TBC1D1, ARL8A, TMEM150A, ATG3, ARHGAP11B, DVL1, USP21, RNASE1, AKAP12, ATP1B3, SMPD3, LONP2, COXFA4, PRMT5, EN2, FAM234B, CACYBP, PEX11B, FLYWCH1, SLITRK3, NTSR1, CALY, IRF1, PRDX3, MTLN, RTCA, BEND4, CHMP7, IPO5, USP40, NCK2, NHP2, CFAP100, EIF3E, COA3, CSAD, PIGQ, CHST8, USP27X, PSMA7, FDFT1, DYNLT3, PHRF1, CHAF1A, ZNF76, RAB33A, CHAC1, TM6SF1, CD58, NCBP2AS2, ZDHHC18, NUDT4, STX1B, UPF1, RNPC3, TMEM59, SECISBP2L, HSPA8, CRYBB2, OAZ1, ECRG4, GIPC2, SMIM12, WSB1, TENM1, FAM171A1, CHGB, NDUFA2, SMKR1, DNAJA1, DBN1, DDX1, CISD1, GLCE, NCKAP5L, PIERCE1, VDAC2, JPT1, FASN, BAZ2A, RIOK1, BRD8, RASGEF1B, U2AF2, NBN, CHI3L1, DRD2, DRC11, RAPGEF5, EGFL7, LMTK1, LDB1, TTC21A, SEMA4B, DNM3, MAST2, TAF9, CHCHD6, PSMG1, ENO1, TPI1, SDC3, COL6A1, CCDC88A, OTUD3, DSTN, ABCA9, TENM2, LPCAT4, PCNX4, ATP5MJ, RETREG1, EIF4ENIF1, SGSH, B4GALNT4, ATOX1, GPR68, ARAF, NPHP3, SYN1, BZW1, PRDX2, EEF1B2, TAFA5, FLNA, CELSR2, LYRM9, LARP1, ECHDC2, NOP10, NLGN3, POMP, WIPF3, BICDL1, PGAM1, C14orf119, PFN2, SFSWAP, YIPF4, VDAC3, TTC39C, ZKSCAN2, REXO1, LDHA, UBN2, SLC43A2, TMEM201, CUL9, WTAP, TMEM230, SORT1, EPHA10, FAM131A, CALB2, SLC35D3, ST18, CLDND2, ELOVL4, YPEL5, CCDC25, RAP1GDS1, TOMM7, SPAG7, DCTD, GAPDH, TMEM147, PITHD1, MAGED2, KRCC1, ATP6V0B, HSPA5, S100A10, WHRN, ALDOC, SLC38A2, GPRC5A, NSMCE1, CXADR, MRPS33, PROCA1, DNAL1, LPGAT1, ANO8, INPP5J, ATP6V1F, AK5, ZNF385A, ZNF488, ATP5F1B, MIB2, HINT1, SLC9A9, RBM42, ZNF32, COA7, ACTR2, MRFAP1, TIPRL, POMC, SSBP1, LGI2, RNF150, EXOSC6, ZFHX3, FUNDC2, TMEM63C, PKD1, ATP6V1D, POLR3H, TAC1, NOXA1, C19orf47, STMN3, FRS3, PSMB3, SCG2, SGTB, KIFC3, CES4A, EIF2B2, EMC3, NMT2, SYT17, NDUFS5, COX6A1, MAD2L1BP, DIRAS2, ATP5MG, CYGB, DGCR2, ZBTB24, OPTN, CLASP1, AIFM1, SAP18, LRIG2, CHP1, SOD2, SIRPA, ENO2, RAD9A, NFASC, MTPN, NDUFB4, TRUB2, GPD1L, KMT2A, SLC25A42, DTX3, OPRL1, PKM, CYTH1, CNP, EMC4, LENG8, CFAP36, RABL2A, TPBG, LMX1B, EIF6, TAF1C, ARID3A, NHSL3, TRIM65, DCTN3, MGMT, MIS18BP1, FANCM, TM2D3, GDAP1, NOX1, TM2D2, CTNNB1, LAS1L, FKBP8, PLXNC1, EIF4E, SMG6, MAOB, ELFN2, CYB5R1, MIB1, CANT1, TYW1B, PSMD4, RBFOX3, COX6B1, NEFH, KLF13, PANX1, NKIRAS1, GOLGA2, SCRN1, NPIPA1, LAMTOR5, CLPTM1L, SULT4A1, BLOC1S1, JUND, CLTC, H1-4, UQCRFS1, CHRNA4, FAM131B, ATP1B1, PITPNM1, MIMS2, UQCRC2, NDUFS2, NDUFA6, DOCK3, CALR, TMEM175, COX7B, CEP44, PNMA3, VSNL1, APOD, NDUFS3, ZFPM1, TOMM40, RSPO4, FBXO9, LSM10, PSMB4, GPSM1, ACSM5, VGF, ARL8B, CADM3, SH3RF1, SYNGR3, TMEM8B, ATAD1, C12orf60, WSCD2, NR3C1, DPY19L3, GRIN2D, COX7C, UXT, PABPC1L2A, NCBP2, CYBRD1, XPO6, DCAKD, CYFIP1, FARSA, WASF3, MINAR1, ACVR1B, DNAJC24, PCSK7, ZDHHC12, ATP5MC1, SLC10A4, CDCA5, ACOT8, CCT7, DBP, TTYH3, MORF4L2, CPSF7, UBE2J2, NDUFAB1, ASAH1, SH2B1, FCSK, SSBP4, PDIA2, GSTT1, CSPG5, NDUFA8, SHC2, APBA1, SPPL3, PRRT4, PNMA6A, SLC13A3, PPFIA4, KIF1A, LGALS1, LSM14B, APBA3, TRAPPC9, COX4I1, THUMPD3, ANAPC4, KCNN1, TUBA4A, UQCR10, YWHAH, PDHB, AJAP1, KARS1, ZZEF1, SCN1A, SPDYE3, VASN, ACTG1, TCEAL8, FANCL, RABAC1, TCEAL6, DDX51, PHOSPHO1, TAF7, ZCCHC12, PTGDS, PMP22, ZNF626, GRIN3A, MRPL14, CCT5, MDH2, DHPS, EIF5, RGS11, SBF1, PTPN5, PEF1, MAN1B1, PLCE1, NDUFA10, BRAT1, CTNNA1, PHF8, HMGN1, ZNF700, DDIT4, TMBIM1, ELOVL6, SLC12A7, RNF14, GBE1, MYL12B, ANKRD6, SLC25A29, BCAT1, FHL1, PPIA, CD47, MAML1, ATL1, HECTD4, RGS7BP, MRPL34
Column: Table_4.XLSX-padj_0_05_RPKMcontrol_1-refseq_Name
Caption: genes were more highly expressed and 397 genes were expressed at a lower level (**Supplementary Table 4**)  Click here for additional data file

Genes (358): GSDME, NUPR1, HERPUD1, ALOX5AP, UHRF2, ST3GAL6, ESD, ZCCHC8, IER5, ZC3HAV1, H2BC12, HSPA6, HACD2, CBS, RMC1, C17orf67, RMND5A, ARID4B, FSTL5, PARM1, FANCL, PCSK2, ZFP36L2, ARPC5, DUSP16, POPDC1, FRMD4B, MGA, MTMR10, DYNLT1, GPNMB, NTN4, SAMTOR, JOSD1, TCEAL9, UST, SPP1, TRIM32, MRPL48, DDIT3, CCAR1, TENT5A, MT1H, CALB1, ETV5, SAT1, AMER2, PLOD2, EVI2A, ANLN, CSRP2, TMEM229A, SUCLG2, STC1, SCN1A, SIX4, TDRD9, POLD3, OLR1, GGPS1, PAG1, GNG5, HNRNPA2B1, STRN3, ANXA5, PRIMA1, HNRNPH1, JPT2, KCNK1, POGLUT1, TTC9C, COBLL1, NPTX2, UQCRHL, KLRG1, ZNF83, REV3L, PM20D2, TCF4, TRPM7, TSPAN19, SNX18, ZNF610, DUSP7, DEK, PLEKHA2, STXBP3, MT1G, GAS2, PPP1R11, SMC2, EIF3E, B3GAT2, MSR1, CACYBP, GPN1, PURB, MRPS6, LRRC8D, ZNF782, FBXO32, SGK1, KANSL1, GATM, ANXA2, UIMC1, FIGN, FCGR2A, RIPK2, SOCS6, RAB24, THAP2, ADCYAP1, FTL, INTS8, GABRG1, KLHL32, RGS19, C2orf68, KARS1, PDCD2, PPID, ERO1B, IAH1, RGCC, HSPH1, RASA2, NUDT4, GNAI1, TASOR2, RYBP, PER2, LACTB2, CLDND1, SHQ1, C1GALT1C1, CLK1, FANK1, IFNGR2, RPS25, CSTF2T, ACSL1, SERPING1, LRRC69, CTSS, CPNE8, RNF152, TIPARP, DPH5, CCT5, PIR, CYP27A1, DUSP4, CHIT1, PAM, CCT4, DOCK11, DUSP1, HSPA8, NSL1, RGS2, ANKRD36C, LRRC58, CDH13, SLCO1A2, SLC47A1, UBXN8, PMP2, PPP1R15B, TRIQK, HSPE1, ZMAT1, JMJD6, CD74, CXCR4, MAT2B, TOGARAM1, PSPH, KCNJ10, CNDP1, PLXNC1, HDAC1, EPM2AIP1, VAMP3, H2AC6, ZNF32, AEBP2, PAXBP1, DNAJA1, SMAD1, SIK1, CPVL, COX14, SLC35F5, ZNF331, OTUD1, LRRC42, RUNX1T1, ZNF516, CRNKL1, CEBPZ, ZBTB20, MRPL46, NPRL2, ATF3, RNF182, EEF1B2, HS3ST2, FAM110C, SPRY1, SLC7A11, DEPTOR, PLP1, PCP4, UXT, NKAIN2, PLS3, YBX1, H4C3, CHIC2, PHACTR2, SEMA4D, MTO1, CHRNB3, ZMYND8, UGT8, S100A4, SERPINH1, AMN1, MID1, MRPL33, CACNA2D3, TMEM126A, CA8, ANKRD44, CREG1, ZSCAN9, WIPF1, PHF5A, RNF168, SSB, CADM1, PDE5A, LACTB, CA2, KCNJ2, TOM1L1, ZNF441, HLA-DRB1, NKX3-1, DNAJB4, GID8, PKD2, FOXN2, PALLD, CHAC2, APOD, TRIB1, ADD3, CLIC4, RBP4, NECAB1, NHLH2, RPA3, FGF14, ANKRD13C, ZBTB1, CLVS1, DENND11, UXS1, ABHD3, RGS10, ZFP1, THBD, CNR1, FAM43A, BEND4, XBP1, RPS27, ENC1, TRIAP1, NOPCHAP1, ARGLU1, WNT5A, SLIT2, CBR1, KCNIP4, VIM, MGARP, ITCH, LMO4, UMAD1, IFI6, TSGA10, RPS26, DNAJC24, HSPD1, PELI1, GAB1, NINL, SOAT1, GNG4, KCNAB1, PUS3, IFT52, ETFRF1, CCNA2, ZNF568, HPF1, CHORDC1, CPOX, G0S2, ZBTB21, GPR3, NDUFB4, DDIT4, PLCB4, HSPB1, ZNF507, PYGO1, GNA13, TPT1, SFT2D1, MID2, CDR2, PRPF39, MLH3, HTR2A, CHAC1, ERVK3-1, NR3C1, FAM107B, CHGB, ACAT2, BAG3, NCBP1, GLCCI1, SIAH2, NABP1, MOCS2, TRMT61B, FERMT1, SHISA6, MAF, DOCK10, HECA, FOSL2, ERMN, CRYAB, USP30, PPFIA4, HTR5A, BTG1, LEPR, NFIL3, PLAUR, SMPX, UTP25
Column: Table_3.XLSX-padj_0_05_RPKMcontrol_1_FC_1_5-ensemblID
Caption: genes were more highly expressed and 565 genes were expressed at a lower level (**Supplementary Table 3**)  Click here for additional data file

Genes (357): CD74, ANLN, SMPX, CYP27A1, AEBP2, RIPK2, JOSD1, RPS26, UXS1, GNG5, NECAB1, SERPING1, CREG1, DPH5, UMAD1, PUS3, NFIL3, HECA, CA2, RUNX1T1, FBXO32, FOSL2, ZFP36L2, TOGARAM1, SHISA6, ESD, ZBTB1, MID2, KLRG1, UGT8, SUCLG2, NUPR1, HTR2A, TTC9C, CLK1, HLA-DRB1, RGS2, PALLD, POPDC1, LRRC69, LRRC42, KCNAB1, TRIQK, ITCH, ZSCAN9, PLAUR, GATM, ENC1, CHAC1, HS3ST2, KLHL32, C2orf68, VIM, CALB1, THBD, CACNA2D3, INTS8, OTUD1, CADM1, CSRP2, PHACTR2, FRMD4B, ANXA5, GAB1, PCDH20, PPID, MRPL48, PCSK2, ZCCHC8, TIPARP, PLXNC1, PLP1, DOCK11, FSTL5, NKX3-1, EPM2AIP1, CHGB, PMP2, LEPR, PLOD2, CPOX, BAG3, SNX18, UTP25, ETFRF1, TRIB1, ZNF568, GNG4, IFI6, BTG1, SLC47A1, UHRF2, RNF182, RNF168, SSB, THAP2, DENND11, MGARP, PKD2, POLD3, ZBTB21, REV3L, RPS25, PHF5A, OLR1, PM20D2, TENT5A, LMO4, FGF14, NUDT4, CTSS, MAF, BEND4, TPT1, KCNK1, PPFIA4, SPRY1, COX14, CA8, CHAC2, ST3GAL6, ZBTB20, NPTX2, SERPINH1, SAT1, DNAJA1, PDE5A, FAM107B, RASA2, MRPL33, KCNIP4, PARM1, PYGO1, ERVK3-1, NHLH2, ACSL1, ZNF516, H2AC6, ZNF610, CSTF2T, SOCS6, FANK1, CDR2, AMN1, RMC1, CRYAB, EVI2A, CHIC2, ZMYND8, HSPA6, MAT2B, EEF1B2, TCEAL9, NKAIN2, LACTB, B3GAT2, LRRC8D, TRMT61B, TSGA10, SFT2D1, DEPTOR, HACD2, ATF3, ANKRD13C, ANKRD44, SLIT2, PPP1R15B, RYBP, CLDND1, GPN1, PLCB4, CBS, UXT, ZNF83, ADCYAP1, SIK1, PURB, G0S2, CLIC4, SIX4, ADD3, UIMC1, TRPM7, ABHD3, IAH1, TASOR2, ARPC5, CLVS1, DUSP16, STC1, GPR3, PPP1R11, PCP4, STRN3, FERMT1, KCNJ10, MT1G, DOCK10, UBXN8, HERPUD1, MGA, DNAJB4, ALOX5AP, ERMN, MID1, MSR1, RGS19, ZNF441, H2BC12, HNRNPA2B1, ERO1B, ETV5, HDAC1, ZNF507, TSPAN19, ZNF32, TRIM32, USP30, GSDME, RAB24, MLH3, SAMTOR, VAMP3, AMER2, PLS3, CHIT1, ZNF331, KCNJ2, PDCD2, LACTB2, NABP1, CPVL, SHQ1, PAXBP1, CCT4, FCGR2A, RPA3, NSL1, SLC7A11, FTL, TOM1L1, HSPB1, DDIT4, IFT52, FANCL, SOAT1, SLC35F5, HTR5A, GNA13, RMND5A, SPP1, HSPH1, SMC2, TDRD9, TRIAP1, SEMA4D, EIF3E, CBR1, HSPD1, DYNLT1, POGLUT1, HPF1, CEBPZ, PAG1, CCAR1, DUSP1, CDH13, RGS10, YBX1, PER2, ARGLU1, NOPCHAP1, KARS1, SGK1, DDIT3, MRPL46, WIPF1, STXBP3, C1GALT1C1, SIAH2, DNAJC24, HNRNPH1, GPNMB, ZNF782, NINL, CRNKL1, UST, SMAD1, JMJD6, GABRG1, RBP4, MRPS6, SLCO1A2, NR3C1, ARID4B, GGPS1, PLEKHA2, ZC3HAV1, HSPA8, CNR1, C17orf67, S100A4, NPRL2, CACYBP, CHORDC1, KANSL1, TMEM126A, PIR, GNAI1, PSPH, IFNGR2, MT1H, GID8, GAS2, RNF152, PRPF39, H4C3, COBLL1, RPS27, NTN4, GLCCI1, PRIMA1, CPNE8, ANXA2, CXCR4, MTO1, CCT5, ZMAT1, FOXN2, NCBP1, IER5, CHRNB3, WNT5A, NDUFB4, CCNA2, PELI1, PAM, TMEM229A, MTMR10, TCF4, LRRC58, HSPE1, RGCC, DUSP4, FAM43A, ZFP1, CNDP1, MOCS2, DEK, XBP1, SCN1A, ANKRD36C, ACAT2, FAM110C, DUSP7, APOD, FIGN
Column: Table_3.XLSX-padj_0_05_RPKMcontrol_1_FC_1_5-refseq_Name
Caption: genes were more highly expressed and 565 genes were expressed at a lower level (**Supplementary Table 3**)  Click here for additional data file

Paper: PMC8632647 (part 1 of 5)
